Paper: PMC4045499
Gene lists read by software from the paper's tables and supplementary files (Rummagene). Names were converted to human gene symbols, whatever the organism studied; row order is not kept.

Column: v1.xml-Table_5-HSP_Genetic_Type
Genes (10): ATL1, DDHD2, HSPD1, KIF5A, L1CAM, NIPA1, PLP1, SPAST, VPS37A, WASHC5
